Gene lists read by software from the paper's tables and supplementary files (Rummagene). Names were converted to human gene symbols, whatever the organism studied; row order is not kept.

Genes (8): SOD1, SOD2, MAPK8, AKT1, CAT, BAX, BID, CYCS
Column: main.nxml--Gene
Caption: Database (http://www.ncbi.nlm.nih.gov/nucleotide/). The genes of interest, housekeeping genes, and internal control are presented in **Table 1**  Gene name, accession number, product size and primer sequences used in the GeXP multiplex analysis of selected genes based on Homo sapiens gene sequences adopted from the National Centre for Biotechnology Information. (http://www.ncbi.nlm.nih.gov/nucleotide/)BAXBCL-2APAFBIDCYCSJNKERK1/2AKT1ACTIN BaGAPDHaKANbSOD1SOD2CAT

Paper: PMC6296166
